Paper: PMC4712511
Gene lists read by software from the paper's tables and supplementary files (Rummagene). Names were converted to human gene symbols, whatever the organism studied; row order is not kept.

Column: 12913_2016_1262_MOESM1_ESM.docx-0-Participating_Clinicians_2
Genes (8): CASP4, CD44, COX5A, DCX, ERMAP, FLT3LG, GNE, MITF
